Paper: PMC4038389
Gene lists read by software from the paper's tables and supplementary files (Rummagene). Names were converted to human gene symbols, whatever the organism studied; row order is not kept.

Column: oncsis20148a.nxml--Gene_symbol
Caption: (38%); 20/23 genes were hypermethylated and overexpressed and 3/23 genes were hypomethylated and underexpressed (**Table 2**)  Differentially-methylated genes in 8p11-p12-amplified breast tumorsBAMBICXCL12HTRA1CRYAB;HSPB2PTHLHHOXC13PABPC3TRAPPC6BBMP4BATFELL3SEPHS2SPNSPAG9DHX40CCDC47ICAM2CYGBNFIXNFICCACNG6PHGDHCHI3L2COL11A1AGLPODNMMP23A;MMP23BMMP23BEXOC8SYCP2GREB1C2orf40SATB2KIF1ATFTAPT1SORBS2PIK3R1CARTPTPCSK1PAMDMXL1H2AFYDOCK2SCGB3A1USP49SCAND3ID4RARS2;ORC3LLRP11C7orf28ALFNGPON3NRCAMNDUFA5LEPRARRES2BRF2IMPAD1FABP5PLEKHF2VPS13BRRM2BTRPS1ENPP2TAF2SQLETATDN1NDRG1WDR44
Genes (66): AGL, BAMBI, BATF, BMP4, BPNT2, BRF2, CACNG6, CARTPT, CCDC47, CHI3L2, COL11A1, CXCL12, CYGB, DHX40, DMXL1, DOCK2, ECRG4, ELL3, ENPP2, EXOC8, FABP5, GREB1, HOXC13, HTRA1, ICAM2, ID4, KIF1A, LEP, LFNG, LRP11, MACROH2A1, MMP23B, NDRG1, NDUFA5, NFIC, NFIX, NRCAM, PABPC3, PAM, PCSK1, PHGDH, PIK3R1, PLEKHF2, PODN, PON3, PTHLH, RARRES2, RRM2B, SATB2, SCAND3, SCGB3A1, SEPHS2, SORBS2, SPAG9, SPN, SQLE, SYCP2, TAF2, TAPT1, TATDN1, TF, TRAPPC6B, TRPS1, USP49, VPS13B, WDR44
